Source: Rummagene, which extracts columns of genes from supplementary tables. Genes are given as human symbols even where the study used another organism, and not in the table's order.

Genes (5): OPRM1, IL6, GCH1, COMT, MMP1
Column: 12891_2016_Article_1356.nxml--Gene
Caption: Six studies presented data on biomarkers linked to pain recovery (Table **3**)  Characteristics of the included studiesOPRM1MMP1COMTIL-61 L-1a + IL-1RNIL-1b + IL-1RNIL-1aGCH

Paper: PMC5154161
